Gene lists read by software from the paper's tables and supplementary files (Rummagene). Names were converted to human gene symbols, whatever the organism studied; row order is not kept.

Genes (16): CCL3, HBB, IL1B, TNF, CXCL8, EGR1, CCL4, IER2, NFKBIA, TNFAIP3, IER3, BTG2, CCL3L1, PPP1R15A, DUSP2, CD83
Column: v1.xml-TABLE_II-Fold_Change

Genes (17): EIF4G3, SRSF10, SDHD, DEK, GMEB1, ALKBH5, GSK3B, ARL6IP6, SLC25A11, SNRPD3, GRK3, UHMK1, TNPO1, SF3B6, GOLIM4, PCMTD2, CMKLR1
Column: v1.xml-TABLE_II-T-Test

Genes (16): CMKLR1, CAMK1D, TGFBRAP1, SLC25A11, PLEKHF2, GSK3B, SRSF10, SETX, ARL6IP6, ALKBH5, EIF4G3, CNNM3, TAF4, SDHD, DEK, GMEB1
Column: v1.xml-TABLE_II-Rank_Sum

Genes (17): IER2, SDCBP, ARL6IP6, DUSP2, CMKLR1, GRK3, CCL3L1, TNF, GSK3B, CCL3, ZBTB7A, CCL4, CD83, IL1B, SDHD, IER3, ALKBH5
Column: v1.xml-TABLE_II-SAM

Genes (17): CXCL8, HLA-DRB5, DEFA1, IER3, GZMH, HLA-DRB1, TNF, HBA1, DEFA3, HBB, HLA-DQA1, CCL4, HLA-DRB3, HBA2, CCL3L1, IL1B, EGR1
Column: v1.xml-TABLE_II-Rank_Products

Genes (14): CAMK1D, ALKBH5, UHMK1, KRCC1, TNPO1, SLC25A11, EIF4G3, TAF4, TMOD3, CMKLR1, ARL6IP6, GSK3B, KCTD18, CD58
Column: v1.xml-TABLE_II-mRMR-D

Genes (14): LRRC43, RHOT1, KRCC1, CMKLR1, SF3B6, CAMK1D, KCTD18, UHMK1, NAA16, EPC1, EIF4G3, GSK3B, ERCC6L2, ALKBH5
Column: v1.xml-TABLE_II-mRMR-Q

Paper: PMC5003026
